Paper: PMC11490525
Source: Rummagene, which extracts columns of genes from supplementary tables. Genes are given as human symbols even where the study used another organism, and not in the table's order.

Column: 414_2024_3265_MOESM3_ESM.xlsx-Table_S1-Unnamed_1
Genes (32): TBC1D24 SCN2A NDUFS4 NPC1 PAH ADCK2 CFTR COQ10B POLG FDXR COQ2 COQ9 COQ10A SUCLG1 DHCR7 COQ7 ADCK1 FBXL4 BCS1L FDX1 PDSS1 APTX SUCLA2 COQ3 EARS2 COQ5 PPTC7 ANO10 ADCK5 MVK HTT COQ6

Column: 414_2024_3265_MOESM3_ESM.xlsx-Table_S2-Unnamed_5
Genes (12): SCN2A COQ5 BRAF FDXR PAH NPC1 HTT ADCK1 COQ2 COQ8A COQ6 CFTR

Column: 414_2024_3265_MOESM3_ESM.xlsx-Table_S4-Unnamed_5
Genes (28): PAH CFTR FDX1 PDSS2 EARS2 DHCR7 COQ10A NDUFS4 FDX2 ADCK1 ACADVL HTT PPTC7 ANO10 SUCLA2 ETFDH COQ8A MVK FBXL4 COQ8B COQ5 TBC1D24 FXN NPC1 ADCK2 COQ6 BCS1L COQ2

Column: 414_2024_3265_MOESM3_ESM.xlsx-Table_S5-Unnamed_6
Genes (12): SCN10A CASQ2 CFTR ANO10 DHCR7 ANK2 ACADVL MLYCD CALR3 SYNE1 SCN1B TBC1D24

Column: 414_2024_3265_MOESM3_ESM.xlsx-Table_S7-Table_S7_Burden_testing_of_rare_exonic_and_UTR_variants_MAF_0_001_identified_in_45_SUD_cases
Genes (18): COQ8A COQ2 HTT BCS1L POLG NPC1 SCN2A FDXR ADCK1 CFTR PDSS2 COQ5 COQ6 COQ10A COQ4 ACADVL PAH BRAF

Column: 414_2024_3265_MOESM3_ESM.xlsx-Table_S8-Table_S8_Burden_testing_of_rare_exonic_and_UTR_variants_MAF_0_001_identified_in_151_SIDS_cases
Genes (36): ANO10 SUCLG1 BCS1L ADCK5 BRAF ADCK1 PAH ETFDH PDSS1 MVK NPC1 APTX FDXR ACADVL COQ5 EARS2 COQ2 CFTR FXN COQ6 PDSS2 COQ7 COQ10A ETFB PPTC7 DHCR7 SCN2A COQ8A FDX1 TBC1D24 NDUFS4 FBXL4 HTT COQ8B SUCLA2 POLG
